Paper: PMC9929861
Gene lists read by software from the paper's tables and supplementary files (Rummagene). Names were converted to human gene symbols, whatever the organism studied; row order is not kept.

Column: mmc2.xlsx-S462-Unnamed_4
Caption: of variants with a potential impact on protein function in this dataset was modest (**Table S2**)  Table S2. Variants present in cell lines with a potential impact on protein function, related to Figure 4
Genes (129): AADACL3, ABCA7, ACHE, ADCK2, ADCK5, AGAP9, AIRE, ANKRD30B, ANKZF1, APOE, ARAP3, ATN1, ATXN3, BDH1, C2CD2, CAMTA1, CATSPER3, CCDC180, CCDC88C, CCL11, CFAP107, CNTNAP3B, COL17A1, CPLANE1, CRYBG2, CSAG3, CSMD3, CYP26A1, CYP27C1, DAPK1, DDX52, DDX53, DECR1, DLGAP3, DNAI7, DOCK5, DPP7, DRC11L, DSPP, ENPP7, EPHA4, EXOC7, FAM120B, FAM90A26, FAT3, FCGBP, FGGY, FPGS, FRMPD4, GGPS1, GLUD2, GOLGA6L2, GTPBP6, HABP4, HDAC11, HEATR5A, HERC2, HLA-DRB5, HSPG2, IL17B, IL6ST, INO80, KIAA1671, KMT2C, KRT27, LIPJ, MLH1, MPP2, MYH8, MYO10, MYRF, NBPF10, NECTIN3, NF1, NFIL3, NPIPB11, NRP2, NWD1, OPRK1, OR51V1, OR52I2, ORAI1, OVCH1, PATL2, PCDH10, PDE4DIP, PNMA3, POLR1B, POTEA, PPP2R1A, PRAG1, PROX1, RAE1, RFX6, RPS20, RTN4R, RYR3, SETD9, SLC15A5, SLC19A1, SLC30A8, SLC46A3, SLC71A2, SMARCA4, SNX29, SPATA31C1, STARD13, STRN3, SVOPL, TENM4, TEX13D, TMEM145, TMEM271, TMIE, TNRC6B, TP53, TPBG, TPTE, UBXN11, UGP2, USP30, UTRN, VGLL1, WASHC5, WDR11, WDR64, ZNF541, ZNF787, ZNF823

Column: mmc2.xlsx-ST88-14-Unnamed_4
Genes (89): ABTB2, ACE2, ACTL9, ADAMTS10, AFAP1L1, AGAP9, ATN1, ATP1A3, ATXN1, AVL9, B3GAT2, BCL9L, BLTP1, C8A, CARMIL3, CCDC187, CHST4, CNTN3, COL18A1, CRLF2, CSAG1, CYFIP1, DCUN1D5, DENND2B, DIPK1C, DRC11L, ESR1, FBXO25, FPR2, GABRR3, GOLGA8J, GPR27, GTPBP6, HDX, HES1, INTS15, ITSN1, KBTBD12, KIR2DS4, KIR3DL3, KRT36, KRTAP4-8, LHPP, LUZP2, MAGEA10, MAGEB10, MOB3A, MROH5, MYCBP2, MYO5B, NBPF10, NBPF12, NCKAP5L, NF1, NFE2L2, NPNT, NRXN2, OR4A5, OR4C46, OR8G1, PCDHB5, PCGF6, PDE4DIP, PERCC1, PGBD1, PLXNB2, PNPLA7, POTEB3, POTEG, PPM1F, PRAG1, REC8, REST, SCARF1, SGCA, SHISA3, SLC44A5, SMPD2, SPATA31A3, STT3A, SYN2, TENM3, TSSK3, VSIG10L2, WDR41, ZFP36L1, ZNF2, ZNF488, ZNF717

Column: mmc2.xlsx-NF90-8-Unnamed_4
Genes (86): ADCY8, ADRA1D, AGAP4, ANKRD30B, ARK2N, ATXN3, BBS9, BRD10, CACNA1A, CEACAM21, CEACAM5, CEACAM6, CHST15, CNTNAP3B, CUL7, CUZD1, DHRS7C, DLX4, DMXL2, DNAH12, DNAJB11, ENOSF1, ERBB2, EXPH5, EZHIP, FBN3, FCSK, FTO, GAP43, GLT8D2, GPN2, GPR160, GSTT4, HECW2, HIVEP2, HRCT1, ITGA10, KCNJ18, KCTD18, KIF16B, KIR3DL3, LCE4A, MAML2, MAST4, MPP2, MTBP, MYH1, MYORG, NBPF10, NBPF15, NBPF19, NBPF9, NF1, NKX1-1, NMRK1, NOTCH2NLC, OARD1, PAN2, PCDHB16, PDE1B, PDE4DIP, PNMA6A, POU4F1, PRKAG3, PYGB, PYGO2, SAMD10, SLC9A7, SPAG9, SPATA9, SPTB, STX1A, SUZ12, TMEM247, TMPRSS7, TP53, TRIM64, TSPAN10, TUBB1, UBXN11, VAT1, YEATS2, YIPF7, ZCCHC2, ZNF280A, ZNF488

Column: mmc2.xlsx-SNF96-2-Unnamed_4
Genes (89): ACKR3, ADAMTS10, ADAMTSL3, ADCK5, AFF3, ANKRD35, ARGFX, ARHGEF9, ATP1A3, ATXN1, ATXN3, BACE2, BEGAIN, CC2D2B, CCDC93, CFAP45, CITED4, COL4A4, CRYBG2, CYP2W1, CYP4F12, DNAI7, EED, EFR3A, EVPL, FCGBP, FDFT1, FNBP1, FUBP3, GTPBP6, HEATR5A, HGH1, HLA-DRB5, IFT27, IGFBP3, IMP3, IQUB, KIR3DL3, KLHDC4, KRTAP9-1, LAMB2, LHFPL3, LIN37, LONRF3, LRP3, MAGEA1, MAML3, MROH5, MSRB3, NBPF10, NBPF14, NCBP1, NCF1, NF1, NRF1, NUP210L, OPRL1, OR4E2, OXTR, PCDHB16, PIN1, POLR1B, PRAG1, PRDX3, RASSF8, SCN9A, SERPINC1, SI, STON2, STOX2, SUPT20HL1, SYN2, SYT15, SYTL2, TAS2R42, TCEAL2, TPRA1, TSPAN10, TTC5, TTLL12, UBXN11, UNC13B, USP20, VIRMA, VPS45, WNK2, XYLT2, ZNF714, ZNF772

Column: mmc2.xlsx-NMS-2-Unnamed_4
Genes (104): ABCA10, ABHD14A, ADAMTS10, AHNAK2, AMBRA1, ANAPC10, ANK1, ARHGAP18, ARK2N, ARSL, ATXN1, ATXN3, BECN2, BMPER, CEACAM5, CEACAM6, CFAP47, CHCHD2, CNTNAP3B, CPZ, CREBZF, CTAG2, DEPDC5, DMXL2, DNAH12, DNMBP, EPPK1, ERMN, FASN, FBXO47, FLRT3, GARIN1A, GOLGA3, GOLGA6L10, GRM7, GRM8, HGH1, IGSF9B, IRF2BPL, KIR2DS4, KIR3DL3, KLHL36, KRT19, KRTAP10-7, LFNG, LPAR5, LRPPRC, LRRC66, MLLT6, MMP19, MTX1, MYBBP1A, NCOR2, NDUFA10, NECTIN3, NF1, NFE2L3, NIF3L1, NOTCH2NLC, ORAI1, OSCAR, PABPC3, PGM2, PHLDA1, PLEKHG4B, POTEG, PPFIA1, PRAME, PROB1, PRR14, PSD4, PSG5, PTPRF, QSOX1, RNF227, RREB1, SCN4A, SERPINB11, SLC12A3, SNTG2, SPANXB1, SPATA7, SPIRE1, SPON1, SRGAP2C, SSC5D, STIM1, STK11, SVEP1, SYT15, TMC2, TMEM275, TRHR, UCKL1, USF3, VWA1, WNT16, WWC1, ZBBX, ZNF229, ZNF280A, ZNF280B, ZNF384, ZNF718

Column: mmc2.xlsx-STS-26T-Unnamed_4
Genes (241): AASDH, ABCA13, ABCA4, ABCA7, ABCB1, ABCB11, ABCB5, ABCC10, ADAM10, ADAMTSL4, ADCK5, AFF2, AHCTF1, ANKRD34A, APC, APOBEC2, ARSF, ATN1, ATXN1, ATXN3, AUTS2, BCL2L12, BECN2, BMP2K, BRAF, C4orf50, C6orf89, CACNA1I, CAPN10, CDKN2A, CEACAM21, CEACAM5, CEACAM6, CHAT, CMTR2, CNOT2, CNTN2, CNTNAP3, CNTNAP3B, COL3A1, COL5A1, COL6A5, COL6A6, CRLF2, CRYBG2, CSMD1, CSMD3, CTAGE6, CWC15, CYFIP1, CYP4F12, DDX50, DGKK, DLD, DLEC1, DLGAP2, DNAH11, DNAH9, DNAI7, DPEP2, DPRX, DRC11L, DSG1, DYNC1I1, DYNC1I2, EFCAB11, EFNB2, ENOSF1, EPB41L2, EPHB6, ETNK1, EXD1, EXOC1, FAM234A, FAT3, FCGBP, FFAR1, FGB, FLRT3, FYB2, FZD4, G6PC2, GABRR3, GALNT17, GLB1L2, GOLGA6L6, GOLGA8J, GPNMB, GPRIN2, GRIK5, GRIN2A, GRIN2B, GRIP1, GRM1, GTPBP6, GZF1, HAPLN3, HBG1, HDAC9, HNRNPA2B1, HS3ST1, HSPA1A, HYDIN, INSL3, INTS10, INTS8, IVD, IVL, JAK3, KAT6B, KEL, KHDRBS2, KIAA1671, KIF2A, KLHDC7B, KLHL11, KRT19, LAMA3, LRBA, LRCH2, LRP10, LRRIQ1, LRTM3, MAGEC1, MAGEE2, MAGEL2, MALRD1, MAP3K14, MAP7, MCOLN2, MGAM, MGAM2, MPC2, MPP2, MPPE1, MROH5, MTX1, MUC16, MYO5C, MYOM3, NAGPA, NBPF10, NCF1, NIBAN2, NOTCH2NLC, NPEPL1, NPSR1, NPVF, NR4A1, NRXN1, NWD2, OR10G9, OR13C8, OR4C15, OR4E2, OR51T1, PAICS, PAPPA, PAPPA2, PCDH11X, PCDHB16, PCDHB5, PCDHGA6, PCSK2, PDE4A, PDZD7, PEG3, PGR, PIAS3, PLCL2, PLEC, POTEH, POTEM, PPP2R2B, PRAG1, PRKCSH, PSG6, PTDSS2, PTEN, PTPRU, RAD50, RARS2, RP1, RRAGD, RTCB, RYR3, SALL2, SERINC3, SLC12A8, SLC25A21, SLC26A2, SLC2A10, SLC7A5, SLC9C2, SPANXB1, SPEF2, SPON2, SPTA1, SPTBN5, SRA1, STEAP4, STRBP, SVEP1, SYNPO2, SYT10, TAS2R42, TBCEL, TENM1, THEMIS, THSD7B, TMEM14B, TMEM184A, TMEM269, TMPRSS6, TOM1, TP53, TPTE, TRIP4, TROAP, TRPC7, TSHZ2, TTC22, TUBA8, TWIST1, UBXN11, UGT2B15, UGT2B4, UNC79, UNK, USP38, VIL1, WDR75, YARS1, ZC3H6, ZKSCAN5, ZMYND8, ZNF256, ZNF503, ZNF738, ZSCAN5B, ZXDC

Column: mmc2.xlsx-HS-Sch-2-Unnamed_4
Genes (133): ABLIM3, ADAMTS20, AGAP9, AHNAK, ALMS1, ANKRD17, ANKRD35, AP1B1, ARHGAP44, ARMC5, ATN1, ATP2C1, BMP2K, C2CD4D, C4orf50, CCDC9, CCL15, CCL23, CDCA2, CLIC6, CNTNAP3B, COL22A1, COPG2, CPT2, CTAG2, CXXC4, DBX1, DDX11, DDX47, DDX52, DHRS12, DIP2B, DLEC1, DMXL1, DNA2, DNAI7, DUS4L-BCAP29, EGFLAM, EML6, EPPK1, FABP2, FBXL20, FSTL5, GLRA2, GOLGA8J, GP2, GPR158, GRHPR, GSTT4, HOXB13, HRCT1, HSD17B2, KIAA1671, KIR2DS4, KLF13, KMT2C, KRTAP10-7, LDLRAD4, LEMD3, LFNG, LIPM, LRRK1, LRRTM3, LRTM3, MAGEA1, MAP3K20, MARCHF10, MAST2, MED13L, MEF2A, MKX, MMEL1, MORC1, MRPL1, MTCH2, MYOM3, NBPF10, NBPF14, NBPF19, NBPF8, NBPF9, NEO1, NF1, NOS2, NOTCH2NLC, OBSCN, OR52R1, OSCAR, OTX1, PCDHB5, PDE1C, PER1, PODXL, POU2AF1, PRMT3, PXDN, PXDNL, RAI1, RASGRF1, RHBG, RHOG, RMND5A, RNF19B, ROR1, RP1L1, SAMD11, SCN4A, SEPTIN3, SH3BGRL3, SIDT1, SLC8A1, SOX8, SPEM3, SPMIP1, SPOCK2, SQLE, SRA1, SUFU, TAAR9, TADA2A, TBC1D5, TP53, TTN, TTYH2, UBA6, WSCD1, WWC2, XKR5, XKR9, ZGRF1, ZNF280A, ZNF514, ZNRF3

Column: mmc2.xlsx-HS-PSS-Unnamed_4
Genes (120): AADACL3, AHI1, AIP, ALPK3, ANKLE1, ANKRD35, APBA3, ARHGAP10, ARID1A, ARK2N, ARSL, ATXN3, AVPR1B, CCL15, CCL23, CCT2, CDHR3, CDHR4, CEP78, CFAP107, CLCN2, CNGB1, CRLF2, CTAG2, CUL2, DDX52, DENND4B, DHPS, DHRS12, DNAH17, DOT1L, ENOSF1, FBXL7, FBXO44, FCGBP, FCRL3, FCRL4, FLVCR2, FMNL3, FOXN3, GAMT, GATD3, GOLGA6L2, GPR158, GPSM2, GPX1, GTF3C1, HERPUD2, HNRNPUL1, HTRA1, HTT, IMP3, INCENP, INTU, IQGAP1, ITGA10, ITGB6, KDM6B, KRTAP1-3, KRTAP10-9, LRP2, LRSAM1, MAGEA1, MLLT3, MRPS26, MTX1, MYLK4, MYORG, NBAS, NBPF10, NBPF12, NBPF19, NBPF8, NBPF9, NDUFA13, NFX1, NHSL2, NOP9, NOTCH2NLC, NOTCH4, OR1L6, OR2F1, OR4A5, OR4C46, OR4E2, PARP10, PCDHA7, PFKL, PGBD5, PHACTR4, PKD1L3, PKDCC, PLCB3, PLCG2, POU3F3, PPIAL4C, PRAG1, RBM19, RGN, SCAF4, SCN3A, SCN9A, SCRIB, SLC35B1, SPTBN4, SRA1, SREBF1, SYN2, TCHH, TEX13C, THNSL2, TMEM186, TMEM260, TNFSF18, UACA, UBXN11, ZNF229, ZNF285, ZNF384, ZNF717
